Gene lists read by software from the paper's tables and supplementary files (Rummagene). Names were converted to human gene symbols, whatever the organism studied; row order is not kept.

Genes (5): IL6, CSF3, CSF2, IL10, CSF1
Column: animals-14-01079.nxml-Table_3-Unnamed_0

Paper: PMC11011009
